Source: Rummagene, which extracts columns of genes from supplementary tables. Genes are given as human symbols even where the study used another organism, and not in the table's order.

Genes (1415): TXNDC17, NUSAP1, POLD1, CIRBP, DSTN, NOM1, PURB, EEF1G, ZC3H14, DHX15, ABRACL, RPS6KA4, RTF1, LMNB2, SMC6, MBD1, ZCRB1, SCAF1, HSPA6, RPLP0, UTP20, RPS6, NCOA5, UBE2M, DDX49, LRRC59, CD44, DNMT1, PRPF40A, DHX36, S100A13, SF3A3, ANP32A, WBP4, CEBPZ, U2AF2, VDAC2, ORC3, EIF3F, DYNLL2, ABCF2, RPL7, PSMA7, CDC40, MYOF, CBX3, HMGB3, ZNF326, RPS14, KRI1, ACTN1, DNAJC9, CPSF1, EIF5A, NTHL1, SLU7, JUND, RPA1, CSNK1A1, ACTG2, NOP2, MRPS21, RNF20, COPG1, RTCB, FKBP1A, EXOSC4, SYNE1, DHX8, PRDX6, AASDHPPT, SUMO3, CCAR2, HEXIM1, HNRNPA0, STAU1, UBXN1, SEPTIN7, UTP15, H2BC13, PCMT1, TUBA4A, IK, UBA1, GOLGA3, RPP38, ORC4, RBM14, PABPC1, ILKAP, GNL2, SRSF9, CSTF2, API5, LANCL2, EIF4B, CHERP, CACTIN, HSPA4, RIOX1, KIF4A, DDB1, TCF20, GTF2F1, UTP25, GART, PPP1R8, ZNF185, PUS7, DDX31, TPT1, RRP36, MAPK1IP1L, PLRG1, RPS3, NOL7, PPME1, WDR12, IARS1, VDAC1, LARP1, SF3A1, BCCIP, PSMA6, TBCB, TRMT112, PDCD11, RBM5, PCYT1A, EIF3G, CBX4, HMGA1, RPS15A, RNPS1, PGAM1, ZNF148, EIF5, ATIC, ZMIZ1, C1orf174, MCM5, RBBP5, NONO, SP100, CCT7, ILK, NACA, SARNP, EXOSC8, C11orf98, ZRANB2, BBX, ANXA6, BUD23, EIF5B, RTCA, PABPN1, DDX55, ERI1, GNL1, LRRC40, CCNT1, UBE2I, ANXA10, LIMS1, H2AC14, ZC3H13, DNTTIP2, ACTL6A, TMA16, ZNF800, YBX1, RBM22, RPL35, RCC2, HDGFL2, YWHAB, UBTF, PTDSS1, NOC3L, DNAJB6, SRSF2, CBR1, MEAF6, RBM25, SRSF4, H3C1, PQBP1, RBM17, POLR2B, CENPV, APOBEC3B, RNH1, DNAJC7, RSBN1L, TPM4, RBMXL1, CSE1L, ANLN, NQO1, SRSF1, GRSF1, RPL26L1, RBMS2, SUGP2, RPP40, NAT10, FAM50A, ATRX, BAZ1A, GYS1, CDK11B, SMNDC1, BMS1, UHRF1, SRP72, CSRP1, PAF1, DOCK4, MRPS9, PRPF3, UFD1, CHLSN, SPOUT1, THYN1, DNTTIP1, TMPO, AHCY, ADSS2, BRD4, HP1BP3, WDR46, SRSF6, DNAJA2, NOP58, MGLL, CBLL1, EIF2B4, CTNNA2, DDX52, LARP4, PAXBP1, PTPN2, ZNF687, SMC1A, NME1, NAA40, DYNLL1, PPA1, RRS1, EXOSC7, TNPO1, URB2, PRMT1, MKI67, RBM45, RPL5, PDIA3, RBM12, EIF3A, SDAD1, DHX33, UPF1, DDX46, SLX9, FBLIM1, RPS5, RPL7A, THOC3, TBL2, FCF1, PAK1IP1, TP53RK, PTBP1, NAPA, YWHAE, IKBIP, PPP1R12A, NEMF, UTP11, ACP1, TUBB, ALYREF, PSMG1, PPP1CB, AHCTF1, YWHAQ, PHIP, CFL1, ELOA, RBFOX2, CMSS1, NASP, MLLT1, ANXA4, HNRNPDL, OTUB1, EIF2S3, FTSJ3, SET, LRWD1, GPATCH4, SERBP1, ZNF22, MAP4, LSM14B, AIP, TUBA1B, POGZ, PAPSS2, LDHA, RIMOC1, ARPC1B, COIL, FLNC, H1-4, ZFC3H1, TSEN34, SRRM1, ZMYND8, COPA, ANKHD1, LARP4B, ANXA2, PHF3, AP3D1, TSR1, ARGLU1, PHF14, KIFC1, NCBP2, ZNF622, RPL21, BUB3, RPS28, CTCF, IQGAP1, IFI16, KIF23, CDC73, PSMA4, RB1, RAD50, MAT2A, THOC6, POP7, HNRNPH1, RPL4, CDK1, NSRP1, THRAP3, PRDX1, HDLBP, WDR70, ZNF592, FUS, TUBB8, FRMD4B, CLTC, LSG1, UTP3, RUVBL2, XRCC6, SSR1, CCAR1, TSLIG3B, DENR, STRAP, ILF2, DDX21, HNRNPAB, RPS12, UBE2L3, ADNP, UTP6, RPRD1B, DDX3X, ARF4, MGMT, NMD3, DHX34, DDX17, SPTY2D1, PPWD1, DDX20, GNG12, CDK9, RRBP1, SRPRA, NAGK, NUP43, KTN1, TXLNA, PARK7, MACROH2A1, EIF3J, CCNK, RPS26, EZR, POLR1A, NOP14, KIF5B, USP36, TUBB6, BYSL, TCP1, GATAD2B, PUM3, GNB2, XRCC5, NOP9, GTF2F2, DCUN1D5, DUS3L, PIN1, RBM27, PITPNB, HLTF, KNOP1, HNRNPF, AP2M1, ERH, MAGED2, CORO1C, RAVER1, CPSF6, SNRPA1, SEC22B, MBD2, MOB1A, RNMT, DDX42, MPHOSPH10, BTF3, RPL10A, PCF11, SMARCB1, RFC1, CUL4B, CKAP4, WDHD1, WDR74, SUPT16H, PPP1R10, RBBP6, YWHAG, STAT1, CCDC71L, NVL, RPL18, CDCA8, SF3B3, MSN, RIOX2, ARL6IP4, SAR1B, AKAP8, ACAT2, G3BP1, SH3BGRL3, ATAD2, NPM3, PRPF4, RBM26, RARS1, ETF1, POP1, POLE3, CCDC86, DYNC1H1, EIF4G1, RPS16, DDX47, RPS8, NUDC, MFAP1, ACIN1, DHX38, ZCCHC10, TUBA1C, RRP1B, FUBP3, RSL1D1, SRPK1, EEF2, PHC2, PAFAH1B1, SIN3A, GDI2, DDX5, YTHDC1, NOC2L, ANXA1, TWF1, IGHMBP2, P4HB, TUFM, SBNO1, SMARCE1, BUD13, EXOSC9, OLA1, GPATCH8, SSRP1, S100A11, MRPL20, FAU, RCL1, PWP1, GEMIN5, SAFB2, ARHGDIA, RBM15B, NPM1, USP5, EIF2S2, USP48, MAGOH, VCL, QKI, MBD3, MAPK1, SNRNP200, MAK16, CAB39, DAXX, CNDP2, SIRT7, KRT18, NFATC2IP, CAMSAP1, PSMC1, GTPBP4, RBM33, SERPINB8, WDR55, NOP56, MTA2, MACROH2A2, LAS1L, SUGP1, H2BC21, CUTC, DDX51, SND1, INCENP, CENPB, RUVBL1, TGM2, PPIL4, LARS1, NBN, PSMA3, TRIM28, CHTOP, AATF, RBM3, CEBPB, CAST, TPM3, EPRS1, RPL28, DARS1, XPC, WDR1, GPALPP1, CDC37, RTF2, CCDC6, SBDS, SURF2, RPL18A, RNF40, SF3B1, CAD, RAC1, REXO4, TUBB3, BOP1, FSAF1, ADAR, HNRNPM, MRE11, RBM12B, ACTR3, DPYSL2, ZNF638, SF3B2, GLYR1, SUB1, TKT, PSMA5, VASP, TES, LARP7, APEX1, PSIP1, GMFB, FIP1L1, MYH9, HINT1, NCBP1, RPL8, NOP16, JUNB, HDAC1, NCBP3, PSPC1, SUMO2, DNAJC21, DDX18, ENO1, FOSL1, HEATR3, ALDOC, RPS19BP1, APOBEC3C, HTATSF1, NLE1, ZMAT2, ADRM1, SLTM, STIP1, H4C1, RBM28, RAN, DHX16, LENG8, TOE1, POLR1C, RIOK2, UTP18, EIF4H, IGF2BP1, EBNA1BP2, AFAP1, PRPF31, CSNK2B, GPKOW, STT3A, SUPT6H, TASOR, XRN2, NKTR, URB1, MYO1B, STAT3, RALY, CLIC1, ILF3, FKBP3, WDR75, STEEP1, DNAJB1, ATP2A2, TMEM214, WDR82, AP2B1, MCM3, TRIP12, NOL8, EED, TRMT1L, AKT1, TIAL1, AFF4, CLASRP, MYL6, DROSHA, XPO1, VRK1, AIMP2, EIF3H, PARP1, PGK1, PNO1, HNRNPA2B1, ACTB, TRA2A, PGD, EIF6, PPIG, NELFE, BCLAF1, JMJD6, ZC3H11A, CWC15, RAE1, IGF2BP2, HMGB2, KLC1, MPG, RBM4B, EIF2A, SMN1, EIF4A3, ALDOA, ACLY, WTAP, SPTAN1, ZC3H18, FMR1, DIS3, LRRFIP1, LANCL1, MATR3, FUBP1, EEF1B2, NIP7, MTDH, ELAVL1, TAF3, DDX27, SUPT5H, PFN2, PRRC2A, CPNE1, CSDE1, RPS18, ESF1, SART3, NAP1L1, SPIN1, RPS20, GSTP1, PSMD9, SRP19, PPIL1, DCAF7, TOMM34, NSA2, SRFBP1, BRIX1, ADISSP, CDC5L, BZW2, KPNB1, IPO7, SMC4, EIF3L, NSD3, CAPRIN1, RPF2, WDR5, BAG4, MDC1, PCNA, DDX56, FASN, HSPA1B, RBMX, DDX10, SYNCRIP, PRKDC, TUBB4B, KRR1, CETN2, NRDE2, ACOT7, TLN1, SNRPA, CSTF3, NUMA1, SAP30BP, SCAF4, RPS25, FRG1, NOSIP, WIZ, HSPA5, RANBP1, ZNF668, BRD1, RMP64, DHX30, SRI, RPL19, CWC22, PPIA, GEMIN4, ARPC3, CTNNA1, MAP7D1, RPS2, SPATS2, CELF1, TNPO3, NSUN2, RPS11, TOP2A, CWF19L2, RPL38, BRD3, BANF1, DAZAP1, CLUH, BUD31, JPT1, CCT3, GIGYF2, CPSF7, RPL13, SNRPE, RBM10, CCT6A, TXN, DDX50, NCAPD2, LGALS1, GFPT1, AP3M1, SRSF11, CGAS, PSMC3, CTR9, H1-0, PPIH, SETD2, ZGPAT, TFAM, UBLCP1, DDX39B, TWF2, SMU1, RABL6, CNN3, HNRNPUL1, EWSR1, POLR1E, ZFX, CNN2, NPLOC4, ANXA8, KHDRBS1, MEPCE, YBX3, RBM15, TUBA1A, RPS13, IWS1, DIMT1, MTHFD1, RPL31, SNRPC, PSMD5, AK6, RPS17, RPL11, ANP32E, SRSF3, RPL34, TARS1, DDX23, SEC63, ELOVL5, ENGASE, EPB41L2, ZFR, PPHLN1, RRP9, LDHB, POLR2E, UBAP2L, RPL17, ANXA3, FSCN1, RRP15, PRMT5, PFN1, RPSA, RPUSD2, SRSF5, CDV3, GAR1, FLNA, C1orf35, MYO1C, UGDH, METTL16, MYL12A, THUMPD1, HIRIP3, CCDC124, COPE, PRDX5, RANGAP1, TAF2, NUCLEOLIN, HSD17B10, NHP2, POLR1B, CHD2, AHNAK, DHX37, FARSA, HAT1, SKIC8, MECP2, LRRC47, PTPN1, NOP10, RRP8, RPL27, TARDBP, BAZ1B, MOV10, PDS5A, SPTBN1, MRGBP, TOP2B, PUF60, ALDH1A3, PUS1, METAP2, SMARCA4, NKRF, USP42, IMP3, MCM2, CLIC4, WAPL, CBX5, TXNL1, PTBP3, DDX41, PINX1, ZC3H15, PPM1G, CRNKL1, NME2, TENM3, NKAP, SMCHD1, YWHAZ, AP3B1, RRP1, YLPM1, SLFN5, CHMP5, MCM6, PTGES3, NOLC1, SNU13, FARSB, FHL1, KDM2A, NOL9, DNAJC8, RPL32, DPYSL3, HDGFL3, RBM8A, UTP23, FAM120A, ESD, ZNF207, EIF3K, PRPF38B, CTTN, DKC1, EXOSC6, SUDS3, SMARCC1, UBE2V1, BRD2, GLRX3, AIMP1, WBP11, CSNK1D, PHGDH, C19orf33, TAGLN2, CHRAC1, GTPBP1, FYTTD1, SNRPD2, MAT2B, RPL3, WDR36, NAMPT, TPR, C1orf122, HDGF, ZNF346, PBRM1, SMC2, DHX9, EIF3B, NAP1L4, ISG15, EXOSC2, CPSF3, PDAP1, EIF4G2, PLS3, RCC1, SEPTIN9, TP53BP1, ISG20L2, MTA1, GRB2, VIM, TTF1, TRMT1, TPX2, RPS4X, RBMX2, SFPQ, SNRPD3, AKAP17A, AKAP8L, FEN1, CCT8, CCT4, RBM19, FLII, ARHGEF40, SFSWAP, SON, SNRNP27, RPS21, RSBN1, DDB2, PARN, XPO5, RPLP1, XPA, CBFB, HCFC1, PRPF19, NUDT21, TRMT6, ABCF1, SLFN11, CPSF4, RPL15, ANP32B, DBNL, MBNL1, FBL, RBM7, NMT1, SCAF11, TRIM25, GTF2I, LUC7L3, FBLL1, DNAJA1, TSLIG3A, PAX8, PPIL2, SMARCA5, YY1, SPEN, GNL3L, TCERG1, SEPTIN11, POLD2, DUT, CHMP4B, PHAX, TDP1, RECQL, SRRM2, RPL24, NOL11, KIN, MYH10, TCEA1, NSUN5, CDK12, LMNA, CCNH, LLPH, HNRNPH3, TIA1, CHD4, USP7, HK1, HNRNPH2, HNRNPL, NOP53, PDCD6, DDX1, PPIL3, RPL30, H1-10, HNRNPA3, DUSP3, CSNK2A2, PSME1, HNRNPU, EPS8L2, PDLIM5, USP14, FAM111A, SETD3, CAAP1, TAF15, DNM2, DDX54, MORF4L2, CSNK2A3, PRKRA, GNPNAT1, SETD1A, GATAD1, RBBP4, HMCES, GALK1, TRA2B, PAICS, EXOSC3, RNF113A, FHL2, EXOSC10, DEK, SSR4, ORC5, CFAP20, NAA15, SRSF7, ZC3HAV1, FGF2, KIF22, BZW1, PWP2, VDAC3, MAPRE1, SF1, STAU2, SNRNP70, SNRPB, NUP153, CHD1, CPNE3, RRP7A, PDLIM7, FTO, TPI1, CHAF1B, SURF6, UBR5, H1-3, LASP1, QTRT1, PRPF8, RTRAF, HNRNPC, GTF2E1, RPL9, ALKBH2, RPL14, DNAJC17, PHF6, CRIP2, TBL3, U2SURP, DPF2, CTNNBL1, STRBP, CFL2, SMTN, PPIB, PNN, RPL12, POLR2A, DDX39A, LPP, RPP30, PARVA, ACSL3, RBM42, HEATR1, GNL3, RBM34, SRSF10, TBL1XR1, FBXL18, DRG1, POLR1G, RPS27L, BOLA2, WDR3, AHSA1, PURA, PHRF1, HNRNPA1, HSPB1, SAFB, POLDIP3, PTMA, CHORDC1, RPS7, PLEC, UBE2E1, MSI2, MPHOSPH8, EEF1D, PA2G4, HSP90AB1, FAM76A, GAPDH, PEF1, DDX24, CPSF2, PRP4K, RPL36, TENT4B, PKM, RPL27A, TSPYL1, DBR1, DDX6, MAZ, SYMPK, YWHAH, MSH6, RBM39, C9orf78, NXF1, GSTO1, MCM7, C8orf33, EIF2S1, RPS23, UHRF2, HSPA8, HNRNPUL2, MAP1B, DCAF13, GMPS, GTF2B, EIF4A2, VCP, EZH2, NUP50, DUSP11, HNRNPLL, MIF, LYAR, EFTUD2, CCT2, EDF1, NOC4L, CCDC137, NGDN, CDKN2AIP, RPL22, CSTF1, SUMO1, NFXL1, RPLP2, EIF2AK2, MYH14, RSL24D1, PFDN2, KHSRP, APTX, CCDC47, RPL23, PHF5A, CRKL, EIF1, OVCA2, IMP4, LIG3, NR2C2AP, RING1, WDR43, SREK1, RPN1, PES1, HSPH1, RPS9, RBM4, SRBD1, MCTS1, CWF19L1, EIF3I, SAP18, CSTF2T, SRSF8, USP39, SNRPD1, USP10, ZYX, WDR4, UTP4, RHOC, DLAT, HNRNPD, ARPC4, G3BP2, RAB13, ELAC2, RPL10, CDC42BPA, RPF1, WARS1, PPAN, EIF3E, NOL6, EIF3C, SF3B4, MTAP, NOL10, LMNB1, PDCD6IP, SSB, ZC3H4, CHD8, NARS1, POLD3, H1-2, PRDX2, RPS3A, NSD2, RSRC2, PRPF6, HNRNPK, RPS27, KIF2A, H2AZ2, RPS24, MRTO4, ARMC6, RNF220, RPL6, AKR1B1, CWC27, PARP2, CNBP, KLHDC4, ABT1, SSR3, RACK1, RPL7L1, SF3B6, FABP5, REPIN1, PTMS, ANXA7, PABPC4, MYBBP1A, SRP54, ZNF512, RPL13A, ABCE1, CAP1, HSP90AA1, ZNF24, ESS2, NTMT1, RPL23A, SKP1, RBPMS, SRP14, MTREX, ANXA5, RPS27A, METTL1, ARCN1, PEBP1, BLM, SRRT, EFHD2, TOP1, LEO1, ASPH, KPNA2, SP110, SMC3, SART1, HMGB1, SMAD3, NIFK, CMAS, EIF4A1, PNKP, TCOF1, NKAPD1, CAPZA1, RPS19, PRCC, LUC7L2, H1-5, ACTN4, UTP14A, U2AF1, RBM6, STXBP2, FLNB, SMS, ANXA11, EIF1AX, PRPF38A, EMG1, GRWD1, PHF2, WDR33, ALKBH5, PPP1CC, PDLIM1, SRP68, RRP12, SPATS2L, HNRNPR, RPL37A, PCBP1, EIF3D, PCBP2, SNW1, SNRNP40, MSH2
Column: 42003_2023_4561_MOESM7_ESM.xlsx-Sayfa1-Gene_names_1st
Caption: Our results showed that protein partners significantly enriched (logFC > 1, adjusted p-value < 0.0**5**)  Supplementary Data 5

Paper: PMC9941102 (part 3 of 3)
